Source: Rummagene, which extracts columns of genes from supplementary tables. Genes are given as human symbols even where the study used another organism, and not in the table's order.

Genes (7): GAPDH ERCC5 XPA ERCC1 ERCC2 ERCC4 XPC
Column: ol-15-05-6336.nxml--Gene
Caption: Merck KGaA (Darmstadt, Germany). The primers for XPC, XPA, XPG, XPF, ERCC1, and XPD (**Table I**)  Reverse transcription-quantitative polymerase chain reaction primer pairs for nucleotide excision repair genesGAPDHXPAXPCXPDXPFXPGERCC1

Paper: PMC5876430
